Source: Rummagene, which extracts columns of genes from supplementary tables. Genes are given as human symbols even where the study used another organism, and not in the table's order.

Genes (2149): A4GALT AARS2 ABCA1 ABCA3 ABCA6 ABCA7 ABCC11 ABCC6 ABCG2 ABHD12 ABHD12B ABHD15 ABHD8 ABI2 ABI3BP ABL2 ABRAXAS2 ACAA1 ACBD4 ACER3 ACKR4 ACP1 ACP6 ACSL3 ACSL4 ACSL5 ACSM1 ACSS3 ACTBL2 ACTR3 ACTR3C ACVRL1 ADA2 ADAMTS1 ADAMTS14 ADAMTS6 ADAMTS7 ADARB2 ADGRB1 ADGRF1 ADGRL1 ADGRV1 ADIPOR2 ADNP ADO ADRB1 ADRB2 AFF1 AFF4 AGBL2 AGFG1 AGPAT3 AGR3 AHDC1 AIDA AJM1 AK7 AK8 AK9 AKAP12 AKIRIN1 AKNAD1 AKR1C1 AKR1C2 AKT2 ALDH1A1 ALDH3B1 ALDH5A1 ALKBH4 ALOX12B ALOX15 ALOX5 ALPK3 ALPL AMD1 AMMECR1L AMN AMOT ANGPT1 ANK1 ANKRD12 ANKRD13B ANKRD13D ANKRD36C ANKRD40 ANKRD45 ANKRD65 ANKZF1 ANO6 ANXA5 AP1B1 AP1G1 APCDD1L APLP2 APOB APOBEC3C APOBEC3D APOBR APOL2 APOL3 APOL4 APP APPBP2 AQP3 AQP4 AQP5 AQP7 ARAP3 ARHGAP11A ARHGAP21 ARHGAP29 ARHGEF10L ARHGEF16 ARHGEF28 ARHGEF37 ARID3B ARID5B ARL6IP1 ARL8B ARMC3 ARMCX6 ARMH1 ARPC5 ARPP19 ARRB1 ARRDC1 ARRDC2 ARRDC3 ARRDC4 ARSI ASNSD1 ASPM ASPSCR1 ASRGL1 ASTN2 ASXL3 ATAD5 ATF5 ATF7IP2 ATG16L1 ATG9A ATL3 ATN1 ATOH8 ATP10D ATP13A3 ATP13A4 ATP2A3 ATP2B1 ATP6V0A1 ATP6V0A4 ATP8A1 ATP8B4 ATXN7 AURKAIP1 AURKB AUTS2 AXIN2 AZGP1 AZIN1 B3GALT5 B3GNT6 B3GNT7 BAALC BAD BAIAP3 BAZ1A BAZ2B BBC3 BBLN BBOX1 BBS5 BCAP29 BCAR3 BCAS1 BCL2L14 BCL2L15 BCL6 BCL7A BCOR BCORL1 BEND5 BHLHE41 BICDL1 BICDL2 BICRA BLOC1S6 BLZF1 BMF BMP2K BMP3 BNIP2 BOD1L1 BORCS6 BPIFA1 BPIFB1 BPNT2 BRAT1 BRD2 BRINP1 BRIP1 BSPRY BST2 BTC BUB3 BZW1 C10orf88 C11orf16 C19orf38 C1GALT1 C1orf141 C1orf226 C20orf96 C22orf23 C2CD4A C2orf15 C3 C5AR2 C6orf132 C6orf62 C9orf152 CA11 CAB39 CABCOCO1 CABLES1 CACNA1D CACNB4 CALU CAMSAP2 CAMSAP3 CAMTA2 CAND1 CAPN1 CAPN13 CAPN6 CAPN8 CAPN9 CAPS CAPS2 CAPZA2 CARF CARM1 CASKIN2 CASP3 CASZ1 CAV2 CAVIN2 CBFA2T3 CBLB CBLL1 CBX3 CBX6 CC2D1A CC2D1B CCDC124 CCDC148 CCDC160 CCDC17 CCDC18 CCDC190 CCDC24 CCDC30 CCDC40 CCDC47 CCDC60 CCDC71 CCDC74B CCDC78 CCDC8 CCDC81 CCDC87 CCDC88C CCDC89 CCL22 CCN1 CCNA1 CCNC CCNE2 CCNI CCNI2 CCNJ CCNO CCNT1 CCNYL1 CD274 CD38 CD4 CD40 CD46 CD7 CD70 CDC27 CDC37L1 CDC42 CDC42BPG CDC50A CDCA2 CDCP1 CDH19 CDH2 CDH23 CDH4 CDHR3 CDHR4 CDIP1 CDK13 CDK14 CDK17 CDK20 CDK2AP2 CDK7 CDKN2A CDKN3 CDR2 CDV3 CDYL2 CEACAM6 CEACAM7 CEBPA CEBPD CEBPZ CELF1 CEMIP2 CENPA CENPE CENPK CENPN CEP55 CEP68 CERS6 CES1 CES3 CFAP126 CFAP141 CFAP144 CFAP157 CFAP161 CFAP184 CFAP210 CFAP221 CFAP299 CFAP43 CFAP45 CFAP46 CFAP52 CFAP54 CFAP57 CFAP61 CFAP65 CFAP69 CFAP73 CFAP74 CFAP91 CFAP92 CFAP99 CFI CFTR CGGBP1 CGN CHAC1 CHD9NB CHDH CHL1 CHMP2B CHP2 CHRM3 CHRM4 CHST4 CHST6 CHSY1 CHUK CIAO3 CIC CIITA CILP CIMAP1B CIMAP3 CIMIP2B CIMIP2C CIMIP5 CITED2 CITED4 CKAP2L CKB CKS2 CLDN10 CLDN17 CLDN23 CLDN3 CLDN8 CLDN9 CLDND1 CLEC2D CLEC7A CLIC5 CLIC6 CLK1 CLSPN CLSTN3 CLXN CMPK2 CNEP1R1 CNGA4 CNIH1 CNOT1 CNOT7 CNTN3 COASY COBL COL21A1 COL24A1 COL28A1 COL4A4 COL8A1 COL9A2 COLQ COMP COMTD1 COQ10B CORO1B COX6B2 CP CPAMD8 CPE CPNE3 CPNE4 CPSF6 CPXM2 CRACR2B CRAT CRB3 CREB3L1 CREB5 CRLF3 CRNN CROCC2 CRTAC1 CSF2 CSGALNACT2 CSRNP2 CTDSP1 CTSD CTSO CTTNBP2NL CUL4A CUL9 CX3CL1 CXCL10 CXCL11 CXCL17 CXCL5 CXCL6 CXXC4 CXXC5 CYB5A CYB5R4 CYC1 CYFIP2 CYP1A1 CYP26A1 CYP26B1 CYP27A1 CYP2A7 CYP2S1 CYP4B1 CYP4F12 CYP4X1 CYP4Z1 CYSLTR1 CYTH2 D2HGDH DAAM1 DACT1 DAGLA DAPK1 DAPP1 DAW1 DBNDD1 DBP DCAF4L1 DCDC1 DCDC2 DCHS2 DCLK1 DCP1A DCP2 DCUN1D1 DDIT3 DDIT4 DDIT4L DDX21 DDX3X DDX49 DDX59 DDX6 DEAF1 DEDD2 DENND2B DENND2D DEPDC1B DEPP1 DEPTOR DESI2 DEUP1 DFFA DGAT1 DGKH DGKQ DHRS3 DHRS9 DHX15 DHX58 DIAPH3 DIDO1 DIO1 DIS3L DISP1 DLC1 DLEC1 DLG3 DLGAP1 DLGAP5 DNAAF3 DNAAF4 DNAAF8 DNAH10 DNAH12 DNAH2 DNAH3 DNAH5 DNAH6 DNAH7 DNAH9 DNAI4 DNAI7 DNAJB13 DNAJB5 DNAJC12 DNAJC14 DNALI1 DNMT3A DOC2A DOC2B DOCK7 DOP1B DPEP2 DPY19L2 DPYSL2 DRC1 DRC10 DRC12 DRC2 DRC3 DRC5 DRC7 DSCAM DSCAML1 DSG1 DTHD1 DUOX1 DUOX2 DUOXA1 DUSP3 DYDC2 DYNLRB2 DYNLT4 DYNLT5 DZIP1L EAF1 EBF4 ECT2 ECT2L EEA1 EFCAB10 EFCAB12 EFCAB6 EFHB EFHC2 EFHD1 EFNB2 EGF EGFL6 EHMT2 EIF1AX EIF2S1 EIF3A EIF3G EIF3J EIF4EBP2 EIF4EBP3 EIF4G2 EIF5 EIF5A2 ELAPOR1 ELAVL2 ELF1 ELF3 ELF4 ELK3 ELMOD1 ELMOD3 ELOVL5 EMP3 ENDOU ENKD1 ENO4 ENPEP ENPP4 ENPP5 ENTPD7 EOLA1 EPC2 EPHB6 EPHX1 EPN3 EPPK1 EPS15 EPS15L1 EPS8L1 EPS8L2 ERBB4 ERF ERICH3 ERICH5 ERLN ERN2 ESF1 ESPN ESRRG ESYT2 ETS1 ETV5 ETV7 EXO1 EXOC3L4 F3 F5 FAAP100 FABP6 FAIM2 FAM107A FAM110A FAM110C FAM131B FAM13C FAM149A FAM153A FAM161A FAM168B FAM174B FAM181B FAM184A FAM193B FAM20A FAM221A FAM227A FAM234A FAM3B FAM3C FAM3D FAM47E FAM50B FARP1 FARP2 FBLN5 FBP1 FBXL13 FBXL15 FBXL19 FBXL3 FBXO15 FBXO28 FBXO30 FBXO44 FBXW7 FCGBP FCSK FDXR FEM1B FEM1C FER1L5 FER1L6 FERMT2 FGD6 FGF17 FGF5 FGFR1OP2 FHAD1 FHIP2B FHL2 FIBIN FILIP1 FKBP2 FKBP8 FLACC1 FLCN FLRT3 FLYWCH1 FMNL2 FMO3 FMO5 FNDC11 FNIP1 FOLR1 FOLR3 FOSL1 FOXJ1 FOXO6 FRAT1 FRAT2 FREM2 FRMD3 FRMPD2 FRS2 FST FSTL1 FTL FUBP1 FUT2 FUT3 FUT6 FYCO1 FZD5 G0S2 G3BP1 GAA GABPB1 GABRP GAD1 GAK GALNT3 GAS1 GAS2L2 GAS2L3 GATA3 GATA6 GATC GBP2 GBP4 GCLC GCLM GCNA GCNT2 GDF15 GDI2 GDPD2 GEM GFOD1 GGA1 GGA3 GGT5 GGT6 GIT1 GLIPR1 GLIPR2 GLIS3 GLRB GLRX GLS GLS2 GLTPD2 GMFB GMIP GMPPA GMPR GNA13 GNA14 GNAI3 GNB3 GNG12 GNL2 GNPDA2 GOLT1A GOLT1B GPATCH2L GPD1 GPLD1 GPR137 GPR141 GPR143 GPR162 GPR63 GPRC5B GPX2 GRHL2 GRK2 GSDMA GSTA1 GTF3C1 GTSE1 GUCY1A1 GUCY1B1 GXYLT2 GYG2 H2AJ H2BC18 H2BC21 H2BC4 HAAO HAPSTR1 HAS3 HAX1 HCCS HDHD3 HECTD3 HELZ HES1 HES4 HES6 HEXIM2 HEY2 HGD HGSNAT HID1 HINT2 HIVEP2 HJURP HLA-DMA HLA-DPA1 HLA-DPB1 HLA-DRB1 HMCN2 HMGCR HMGCS1 HMGXB4 HNF4G HNMT HNRNPAB HOATZ HOMER1 HOOK2 HOXB2 HOXB3 HOXB4 HRH1 HRK HS3ST2 HSD11B1 HSD17B12 HSH2D HSPA2 HSPB1 HYAL4 HYDIN HYPK ICAM5 ID1 IDI1 IDNK IDO1 IER3IP1 IFFO2 IFI27 IFI44 IFI44L IFI6 IFIT1 IFIT2 IFITM10 IGF1R IGFBP5 IGSF10 IGSF5 IKBKE IL13RA2 IL16 IL17RC IL19 IL1A IL1B IL2RG IL33 IL34 IL6R IL6ST ILDR1 IMP3 ING3 INHA INHBB INKA2 INO80 INPP4B INPP5D INSIG1 INSYN2B INTS1 INTS2 IP6K3 IPO7 IQGAP2 IQUB IRF2 IRF2BPL IRF3 IRF7 IRF9 IRX3 ISCU ISG15 ISOC2 ISYNA1 ITCH ITGA2 ITGA7 ITGAV ITGB1 ITGB6 ITM2A ITPKB ITPRID2 IYD JADE2 JCAD JKAMP JMY JPH3 KANK1 KANSL3 KAT2A KAT7 KATNAL2 KBTBD8 KCNC3 KCND3 KCNE1 KCNE3 KCNH3 KCNJ14 KCNK15 KCNK5 KCNQ1 KCNRG KCP KCTD12 KCTD9 KDELR2 KDR KHDRBS1 KIAA0825 KIF11 KIF13B KIF14 KIF18B KIF19 KIF23 KIF5A KIF6 KIFC2 KIRREL3 KIT KLF12 KLF4 KLF9 KLHDC7A KLHDC7B KLHDC9 KLHL21 KLHL26 KLHL28 KLHL32 KLHL41 KLHL6 KLK10 KLK11 KMO KMT5B KMT5C KNDC1 KPNA4 KPRP KRABD3 KRCC1 KRI1 KRR1 KRT14 KRT19 KRT23 KRT3 KRT34 KRT40 KRT75 KRT9 KRTDAP KSR1 L3MBTL3 LAMA3 LAMP2 LANCL1 LANCL2 LAT2 LBH LBR LCE3D LCE3E LCN2 LCOR LCP1 LDLR LDLRAD1 LDLRAP1 LEKR1 LEMD3 LEO1 LEP LGALS9 LHFPL1 LIAT1 LIMA1 LIMCH1 LIMS2 LIN52 LIN7C LIPE LIPG LIPH LLGL2 LMAN1 LMX1B LOC102723475 LOXL4 LPCAT2 LPO LRATD1 LRATD2 LRCH4 LRFN3 LRGUK LRIF1 LRIG2 LRIG3 LRRC43 LRRC46 LRRC56 LRRC71 LRRC74B LRRC8C LRRFIP1 LRRN1 LSP1 LTBP1 LTBP3 LTK LTO1 LUZP1 LY6D LY96 LYN LYPD2 LYSMD3 LZTS2 LZTS3 MAFG MAGEF1 MAGIX MAJIN MAK MAK16 MALT1 MAMSTR MAN1C1 MAN2A2 MAOB MAP1A MAP3K12 MAP3K2 MAP3K9 MAP6 MAPK15 MAPK1IP1L MAPK3 MAPK9 MAPKBP1 MAPRE1 MARCHF10 MARCKS MARCKSL1 MAST3 MAT2A MAZ MB MBD5 MBP MCC MCF2L MCIDAS MCL1 MCM10 MCOLN2 MCRIP2 MDH1B MDK MDM2 MEAK7 MED13 MED17 MED24 MEIS1 MEN1 MESP1 MET MEX3A MEX3B MFAP3 MFNG MGAM MGAT2 MGAT3 MIB2 MID1IP1 MIDEAS MIDN MIER3 MIF4GD MINDY2 MINDY4 MINK1 MISP3 MKI67 MKNK2 MKRN2OS MKX MLF2 MLH3 MLLT1 MLPH MMAA MMACHC MMP12 MMP13 MMP2 MMP24 MMP7 MOB1A MORC3 MORF4L1 MORN3 MOSMO MPV17L MRAP2 MRNIP MRPL34 MRPL57 MRPS26 MSL2 MSMB MSMO1 MTA2 MTBP MTMR4 MTMR9 MTSS2 MUC1 MUC16 MUC4 MUC5B MX1 MX2 MYADM MYB MYBL1 MYBL2 MYEOV MYL11 MYLK3 MYO15B MYO1B MYO1E MYO5C MYRF MZT1 NAA50 NAGS NAP1L1 NAV3 NBEA NCAPG NCBP2 NCCRP1 NCMAP NCOA5 NDC80 NDFIP1 NDFIP2 NDRG2 NDUFB10 NDUFS8 NDUFV1 NECTIN4 NEDD4L NEDD9 NEIL1 NEIL3 NEK10 NEK5 NEMP1 NET1 NEXN NFATC4 NFE2L2 NFIC NFKBIA NFKBIZ NGF NHERF2 NHLH1 NHLH2 NHLRC4 NHSL3 NICOL1 NINJ1 NIP7 NIPA2 NIPAL1 NIPSNAP3A NKAIN4 NKX2-1 NLRP2 NLRX1 NME5 NMNAT2 NNMT NOCT NOL4L NOS1 NOS1AP NOX1 NOXA1 NOXRED1 NPDC1 NPFFR2 NPM2 NPTN NPTXR NQO1 NR1D2 NR2F1 NR2F6 NR6A1 NRAS NRG1 NRG2 NRG4 NRIP1 NRP1 NSUN5 NT5DC3 NT5E NTM NTN1 NTNG2 NUAK2 NUDT16 NUDT22 NUFIP2 NUP153 NUP210 NUP50 NUP58 NYNRIN OAT OBI1 OCA2 ODAD1 ODAD2 ODAD3 ODAD4 OGFR OMG OSBPL7 OSR1 OSTM1 OXER1 OXLD1 P4HA1 P4HTM PACRG PACSIN3 PADI3 PAK2 PALD1 PALLD PALM PAM PANK3 PAPOLA PAPOLG PAPPA PAQR4 PARM1 PARP10 PATL2 PATZ1 PBK PCDH1 PCDH7 PCDHA12 PCDHA4 PCDHB11 PCDHB13 PCDHB14 PCDHB16 PCDHB2 PCDHB8 PCDHGA4 PCDHGB2 PCF11 PCGF2 PCIF1 PCLAF PCNX4 PCP2 PCSK1N PCSK4 PDCD1LG2 PDE10A PDE2A PDE4C PDE6B PDE7A PDE7B PDE9A PDGFD PDGFRA PDK4 PDLIM5 PDP1 PDZK1IP1 PEDS1 PELI2 PELI3 PER1 PER2 PEX11G PEX14 PF4V1 PFKFB2 PGAP3 PGK1 PGPEP1 PHETA2 PHF23 PHLDA1 PHTF2 PICALM PIDD1 PIERCE1 PIF1 PIGQ PIGR PIK3AP1 PIK3C2B PIK3CA PIM3 PIMREG PIN1 PIP PIP5K1A PIP5K1B PIP5K1C PITPNB PKDCC PKN1 PKN2 PLA2G10 PLAAT2 PLAAT3 PLAAT4 PLAC8 PLBD1 PLCH1 PLEKHA6 PLEKHA7 PLEKHB1 PLEKHF1 PLEKHG4B PLEKHG6 PLEKHG7 PLEKHH1 PLEKHH3 PLEKHO1 PLEKHS1 PLIN4 PLIN5 PLPPR3 PLS3 PLSCR4 PLXDC1 PLXNB2 PLXNB3 PMEL PML PNPLA2 PNPO PNRC1 PNRC2 POLH POLL POLR2H POLRMT POU2AF1 POU2AF3 PPARGC1A PPARGC1B PPBP PPDPF PPIF PPIL6 PPM1E PPM1H PPP1CC PPP1R10 PPP1R14A PPP1R15B PPP1R16A PPP1R16B PPP1R26 PPP1R35 PPP1R37 PPP1R3C PPP1R3D PPP1R42 PPP1R9A PPP1R9B PPP2CB PPP2R2B PPP4R2 PPP6R3 PPTC7 PRADC1 PRAF2 PRDM2 PRICKLE2 PRICKLE3 PRKCG PRKD2 PRMT6 PRNP PROM2 PRPF40B PRR11 PRR12 PRR14 PRR14L PRR15 PRR15L PRR18 PRR32 PRR36 PRR7 PRRX2 PRSS22 PRSS27 PRSS36 PRUNE2 PSCA PSEN1 PSMD11 PSMD2 PTBP3 PTCH1 PTCHD4 PTGES2 PTGFR PTGS2 PTHLH PTK2B PTN PTOV1 PTP4A2 PTPN21 PTPN6 PTPRK PTPRN2 PTPRU PWP1 PWWP2B PYGM PZP RAB18 RAB19 RAB20 RAB21 RAB22A RAB24 RAB25 RAB26 RAB31 RAB37 RAB38 RAB3A RAB3B RAB40C RAB6B RACGAP1 RAD21 RAD51C RAI1 RAI14 RAP1B RARA RARRES1 RARRES2 RASA2 RASA3 RASAL1 RASD2 RASGRP1 RASGRP3 RASL11A RASSF2 RASSF4 RASSF6 RASSF8 RBBP6 RBM15 RBM7 RBPJ RC3H2 RCCD1 RDX REC8 RECQL5 REEP1 REEP6 REPIN1 RFFL RFNG RGMB RGS2 RGS3 RHBDF1 RHEBL1 RHOF RHOU RHOV RHPN1 RIBC1 RIBC2 RIC3 RICTOR RIF1 RILPL1 RIMS1 RIN1 RIPK1 RIPK3 RIPOR2 RNASE7 RND1 RND3 RNF139 RNF145 RNF149 RNF167 RNF183 RNF19A RNF208 RNF40 RNMT RNPEP ROCK2 ROGDI ROPN1L RORC RP1 RP1L1 RPP25 RPRD1B RSAD1 RSAD2 RSPH1 RSPH10B2 RSPH14 RSPH4A RSPH9 RTP4 RUMY2 RUNX1 RYBP S100A9 S1PR2 SAA1 SAA2 SAA4 SACK1A SACK1E SACS SALL2 SAMD15 SAMD8 SAR1A SARM1 SAV1 SAXO2 SAXO4 SBK1 SBSN SC5D SCAMP5 SCAND1 SCAP SCD5 SCGB1A1 SCGB2A1 SCGB3A1 SCNN1A SCRIB SDCBP SDE2 SDK1 SDR9C7 SEC14L2 SEC62 SECTM1 SEH1L SEL1L3 SELENBP1 SELENOF SELENOT SELL SELPLG SEMA3C SEMA3E SEMA6D SENP5 SENP6 SEPTIN10 SEPTIN2 SEPTIN9 SERINC1 SERPINA1 SERPINB11 SERPINB3 SERPINB4 SERPINE2 SERPING1 SESN1 SET SFPQ SFRP2 SGCB SGMS1 SGMS2 SGO1 SGPP1 SGSH SGSM1 SGSM2 SH3BP1 SH3BP4 SH3RF1 SHB SHC2 SHC4 SHCBP1 SHLD2 SHROOM1 SIAH3 SIDT1 SIN3A SIRT1 SIX2 SKA2 SKIC2 SKIL SLA2 SLAIN1 SLAMF9 SLC15A1 SLC15A2 SLC16A11 SLC16A7 SLC19A2 SLC20A2 SLC22A4 SLC23A1 SLC25A18 SLC25A22 SLC25A23 SLC25A24 SLC25A29 SLC25A32 SLC25A44 SLC26A4 SLC26A8 SLC27A2 SLC29A2 SLC2A3 SLC30A2 SLC30A5 SLC30A7 SLC34A2 SLC34A3 SLC38A4 SLC40A1 SLC44A1 SLC44A4 SLC49A3 SLC4A11 SLC4A4 SLC51A SLC52A1 SLC5A3 SLC60A1 SLC6A20 SLC71A1 SLC71A2 SLC7A11 SLC7A7 SLC8A1 SLC9A4 SLCO1B3 SLCO4C1 SLFN5 SLIT1 SLPI SLURP1 SMAD6 SMAD7 SMARCA1 SMARCC2 SMARCD3 SMIM10L2A SMIM22 SMN2 SMOC2 SMPD3 SMPDL3B SMUG1 SMURF1 SMURF2 SMYD4 SNAI2 SNAPC1 SNED1 SNRK SNTB1 SNTN SNX16 SNX21 SNX6 SOCS4 SORCS2 SOWAHB SOX2 SOX21 SOX7 SOX9 SPACA9 SPAG17 SPAG6 SPAG8 SPAG9 SPATA17 SPATA2L SPATA4 SPATA6L SPATA9 SPCS3 SPEF1 SPEF2 SPEN SPIN1 SPIRE2 SPMIP6 SPOCD1 SPOCK1 SPPL2A SPRED1 SPRR2F SPRY2 SPSB1 SPSB2 SPTBN4 SRCIN1 SREBF1 SREK1IP1 SRF SRP9 SRSF3 SSBP4 SSH3 SSR3 ST3GAL1 ST3GAL5 ST6GALNAC1 ST6GALNAC4 ST8SIA1 ST8SIA4 STARD4 STATH STEAP1B STEAP4 STK17A STK26 STK38L STMND1 STOML3 STON2 STRN3 STT3B STUB1 STX11 STX3 STXBP6 SUB1 SUCO SUFU SULF1 SULT1A1 SULT1C2 SURF1 SVOPL SWAP70 SYNCRIP SYNE4 SYNGR3 SYNRG SYT17 SYT5 SYT8 SYTL1 SYTL2 SYTL3 SYTL5 SYVN1 TAB3 TACR1 TAF5L TAGLN3 TANK TBC1D30 TBC1D9B TBX1 TCEA1 TCEAL7 TCEANC2 TCF25 TCF7 TCHH TCIM TCIRG1 TCN1 TEAD3 TEKT2 TEKT4 TENT4A TES TET3 TEX26 TEX9 TF TFAM TFEB TFPI TFRC TGFB3 TGFBR1 TGFBRAP1 TGIF2 TGS1 THAP11 THAP5 THBD THBS1 THEM6 THUMPD1 TIAM2 TICRR TIGD3 TIMM17B TIMP2 TIMP4 TIPARP TJP1 TJP3 TKFC TLCD4 TLE2 TLE4 TLR4 TM7SF2 TM7SF3 TM9SF3 TMA16 TMC4 TMC5 TMCC1 TMCC3 TMCO4 TMED5 TMEM102 TMEM116 TMEM121 TMEM125 TMEM130 TMEM140 TMEM150C TMEM156 TMEM167A TMEM169 TMEM170A TMEM170B TMEM175 TMEM177 TMEM178A TMEM178B TMEM179B TMEM184A TMEM201 TMEM229B TMEM230 TMEM232 TMEM238 TMEM37 TMEM38A TMEM39A TMEM41B TMEM61 TMEM71 TMPRSS2 TMPRSS5 TMT1A TMUB1 TMX1 TMX3 TNFAIP1 TNFAIP2 TNFRSF10C TNFSF13 TNFSF14 TNIP3 TNNC1 TNNT2 TNNT3 TNPO1 TNRC18 TOB2 TOGARAM2 TOP2B TOPORS TOR1AIP1 TP53 TP53I13 TP73 TPM3 TPPP3 TRADD TRAM1 TRANK1 TRAP1 TRIL TRIM22 TRIM46 TRIM47 TRIM55 TRIM65 TRIP6 TRMT2A TRMT9B TRPC6 TRPT1 TRPV3 TSC22D2 TSC22D4 TSEN54 TSNAXIP1 TSPAN10 TSPAN12 TSPAN14 TSPAN19 TSPAN2 TSPOAP1 TTC17 TTC23L TTC3 TTC39A TTC6 TTC9 TTLL1 TTLL9 TTPAL TUBA4B TUBG1 TUFM TUFT1 TWSG1 TXNRD1 TYMP U2AF1L4 UAP1 UBA2 UBALD2 UBC UBE2D3 UBE2H UBE2V2 UBE2W UBE3A UBE3C UBOX5 UBTD2 UBXN10 UCP2 UFD1 UFM1 UGDH UGP2 UGT2B17 UNC13D UNC93B1 USO1 USP1 USP14 USP19 USP31 USP35 USP4 USP51 USP54 UTP23 UTP25 VANGL1 VAV1 VBP1 VCL VCPIP1 VILL VMO1 VNN1 VNN2 VPS4B VPS51 VSIG2 VTCN1 VWA3A VWA3B VWA7 VWCE WAC WASHC4 WBP2NL WDR20 WDR37 WDR38 WDR47 WDR49 WDR82 WDR93 WFDC2 WNK2 WNT3A WNT9A WTAP WWTR1 XAF1 XKRX XPC YBX2 YDJC YES1 YJU2B YPEL1 YPEL2 YPEL3 YTHDF3 YWHAG YWHAZ ZBED8L ZBTB1 ZBTB16 ZBTB34 ZBTB35 ZBTB4 ZBTB43 ZBTB45 ZBTB7B ZBTB7C ZC3H11A ZC3H12A ZC3H12C ZC3H18 ZDHHC11B ZEB2 ZER1 ZFHX2 ZFP3 ZFP36L1 ZFTA ZFTRAF1 ZG16B ZMAT1 ZMIZ2 ZMYND10 ZMYND12 ZMYND15 ZNF12 ZNF140 ZNF146 ZNF189 ZNF2 ZNF205 ZNF222 ZNF229 ZNF233 ZNF264 ZNF276 ZNF280C ZNF281 ZNF319 ZNF384 ZNF385A ZNF385C ZNF425 ZNF444 ZNF467 ZNF468 ZNF474 ZNF48 ZNF516 ZNF529 ZNF546 ZNF556 ZNF560 ZNF566 ZNF587B ZNF597 ZNF605 ZNF608 ZNF628 ZNF644 ZNF687 ZNF69 ZNF692 ZNF721 ZNF768 ZNF775 ZNF783 ZNF792 ZNF800 ZNF836 ZNF84 ZNHIT2 ZRANB2 ZSCAN4 ZSWIM6 ZXDB ZZZ3
Column: 41598_2018_21727_MOESM2_ESM.xlsx-Day_0-Ensembl_gene_ID
Caption: the scaffolds for 4 days 2430 genes were differentially expressed, but after 7 and **1**  Supplementary table 1

Genes (2152): A4GALT AARS2 ABCA1 ABCA3 ABCA6 ABCA7 ABCC11 ABCC6 ABCG2 ABHD12 ABHD12B ABHD15 ABHD8 ABI2 ABI3BP ABL2 ABRAXAS2 ACAA1 ACBD4 ACER3 ACKR4 ACP1 ACP6 ACSL3 ACSL4 ACSL5 ACSM1 ACSS3 ACTBL2 ACTR3 ACTR3C ACVRL1 ADA2 ADAMTS1 ADAMTS14 ADAMTS6 ADAMTS7 ADARB2 ADGRB1 ADGRF1 ADGRL1 ADGRV1 ADIPOR2 ADNP ADO ADRB1 ADRB2 AFF1 AFF4 AGBL2 AGFG1 AGO2 AGPAT3 AGR3 AHDC1 AIDA AJM1 AK7 AK8 AK9 AKAP12 AKIRIN1 AKNAD1 AKR1C1 AKR1C2 AKT2 ALDH1A1 ALDH3B1 ALDH5A1 ALKBH4 ALOX12B ALOX15 ALOX5 ALPK3 ALPL AMD1 AMMECR1L AMN AMOT ANGPT1 ANK1 ANKRD12 ANKRD13B ANKRD13D ANKRD36C ANKRD40 ANKRD45 ANKRD65 ANKZF1 ANO6 ANXA5 AP1B1 AP1G1 APCDD1L APLP2 APOB APOBEC3C APOBEC3D APOBR APOL2 APOL3 APOL4 APP APPBP2 AQP3 AQP4 AQP5 AQP7 ARAP3 ARHGAP11A ARHGAP21 ARHGAP29 ARHGEF10L ARHGEF16 ARHGEF28 ARHGEF37 ARID3B ARID5B ARL6IP1 ARL8B ARMC3 ARMCX6 ARMH1 ARPC5 ARPP19 ARRB1 ARRDC1 ARRDC2 ARRDC3 ARRDC4 ARSI ASNSD1 ASPM ASPSCR1 ASRGL1 ASTN2 ASXL3 ATAD5 ATF5 ATF7IP2 ATG16L1 ATG9A ATL3 ATN1 ATOH8 ATP10D ATP13A3 ATP13A4 ATP2A3 ATP2B1 ATP6V0A1 ATP6V0A4 ATP8A1 ATP8B4 ATXN7 AURKAIP1 AURKB AUTS2 AXIN2 AZGP1 AZIN1 B3GALT5 B3GNT6 B3GNT7 BAALC BAD BAIAP3 BAZ1A BAZ2B BBC3 BBLN BBOX1 BBS5 BCAP29 BCAR3 BCAS1 BCL2L14 BCL2L15 BCL6 BCL7A BCOR BCORL1 BEND5 BHLHE41 BICDL1 BICDL2 BICRA BLOC1S6 BLZF1 BMF BMP2K BMP3 BNIP2 BOD1L1 BORCS6 BPIFA1 BPIFB1 BPNT2 BRAT1 BRD2 BRINP1 BRIP1 BSPRY BST2 BTBD8 BTC BUB3 BZW1 C10orf88 C11orf16 C19orf38 C1GALT1 C1orf141 C1orf226 C20orf96 C22orf23 C2CD4A C2orf15 C3 C5AR2 C6orf132 C6orf62 C9orf152 CA11 CAB39 CABCOCO1 CABLES1 CACNA1D CACNB4 CALU CAMSAP2 CAMSAP3 CAMTA2 CAND1 CAPN1 CAPN13 CAPN6 CAPN8 CAPN9 CAPS CAPS2 CAPZA2 CARF CARM1 CASKIN2 CASP3 CASZ1 CAV2 CAVIN2 CBFA2T3 CBLB CBLL1 CBX3 CBX6 CC2D1A CC2D1B CCDC124 CCDC148 CCDC160 CCDC17 CCDC18 CCDC190 CCDC24 CCDC30 CCDC39 CCDC40 CCDC47 CCDC60 CCDC71 CCDC74B CCDC78 CCDC8 CCDC80 CCDC81 CCDC87 CCDC88C CCDC89 CCL22 CCN1 CCNA1 CCNC CCNE2 CCNI CCNI2 CCNJ CCNO CCNT1 CCNYL1 CD274 CD38 CD4 CD40 CD46 CD7 CD70 CDC27 CDC37L1 CDC42 CDC42BPG CDC50A CDCA2 CDCP1 CDH19 CDH2 CDH23 CDH4 CDHR3 CDHR4 CDIP1 CDK13 CDK14 CDK17 CDK20 CDK2AP2 CDK7 CDKN2A CDKN3 CDR2 CDV3 CDYL2 CEACAM6 CEACAM7 CEBPA CEBPD CEBPZ CELF1 CEMIP2 CENPA CENPE CENPK CENPN CEP55 CEP68 CERS6 CES1 CES3 CFAP126 CFAP141 CFAP144 CFAP157 CFAP161 CFAP184 CFAP210 CFAP221 CFAP299 CFAP43 CFAP45 CFAP46 CFAP52 CFAP54 CFAP57 CFAP61 CFAP65 CFAP69 CFAP73 CFAP74 CFAP91 CFAP92 CFI CFTR CGGBP1 CGN CHAC1 CHDH CHL1 CHMP2B CHN2 CHP2 CHRM3 CHRM4 CHST4 CHST6 CHSY1 CHUK CIAO3 CIC CIITA CILP CIMAP1B CIMAP3 CIMIP2B CIMIP2C CIMIP5 CITED2 CITED4 CKAP2L CKB CKS2 CLDN10 CLDN17 CLDN23 CLDN3 CLDN8 CLDN9 CLDND1 CLEC2D CLEC7A CLIC5 CLIC6 CLK1 CLSPN CLSTN3 CLXN CMPK2 CNEP1R1 CNGA4 CNIH1 CNOT1 CNOT7 CNTN3 COASY COBL COL21A1 COL24A1 COL28A1 COL4A4 COL8A1 COL9A2 COLQ COMP COMTD1 COQ10B CORO1B COX6B2 CP CPAMD8 CPE CPNE3 CPNE4 CPSF6 CPXM2 CRACR2B CRAT CRB3 CREB3L1 CREB5 CRLF3 CRNN CRTAC1 CSF2 CSGALNACT2 CSRNP2 CTDSP1 CTSD CTSO CTTNBP2NL CUL4A CUL9 CX3CL1 CXCL10 CXCL11 CXCL17 CXCL5 CXCL6 CXXC4 CXXC5 CYB5A CYB5R4 CYC1 CYFIP2 CYP1A1 CYP26A1 CYP26B1 CYP27A1 CYP2A7 CYP2B6 CYP2S1 CYP4B1 CYP4F12 CYP4X1 CYP4Z1 CYSLTR1 CYTH2 D2HGDH DAAM1 DACT1 DAGLA DAPK1 DAPP1 DAW1 DBNDD1 DBP DCAF4L1 DCDC1 DCDC2 DCHS2 DCLK1 DCP1A DCP2 DCUN1D1 DDIT3 DDIT4 DDIT4L DDX21 DDX3X DDX49 DDX59 DDX6 DEAF1 DEDD2 DENND2B DENND2D DEPDC1B DEPP1 DEPTOR DESI2 DEUP1 DFFA DGAT1 DGKH DGKQ DHRS3 DHRS9 DHX15 DHX58 DIAPH3 DIDO1 DIO1 DIS3L DISP1 DLC1 DLEC1 DLG3 DLGAP1 DLGAP5 DNAAF3 DNAAF4 DNAAF8 DNAH10 DNAH12 DNAH2 DNAH3 DNAH5 DNAH6 DNAH7 DNAH9 DNAI4 DNAI7 DNAJB13 DNAJB5 DNAJC12 DNAJC14 DNALI1 DNMT3A DOC2A DOC2B DOCK7 DOP1B DPEP2 DPY19L2 DPYSL2 DRC1 DRC10 DRC12 DRC2 DRC3 DRC5 DRC7 DSCAM DSCAML1 DSG1 DTHD1 DUOX1 DUOX2 DUOXA1 DUSP3 DYDC2 DYNLRB2 DYNLT4 DYNLT5 DZIP1L EAF1 EBF4 ECT2 ECT2L EEA1 EFCAB10 EFCAB12 EFCAB6 EFHB EFHC2 EFHD1 EFNB2 EGF EGFL6 EHMT2 EIF1AX EIF2S1 EIF3A EIF3G EIF3J EIF4EBP2 EIF4EBP3 EIF4G2 EIF5 EIF5A2 ELAPOR1 ELAVL2 ELF1 ELF3 ELF4 ELK3 ELMOD1 ELMOD3 ELOVL5 EMP3 ENDOU ENKD1 ENO4 ENPEP ENPP4 ENPP5 ENTPD7 EOLA1 EPC2 EPHB6 EPHX1 EPN3 EPPK1 EPS15 EPS15L1 EPS8L1 EPS8L2 ERBB4 ERF ERICH3 ERICH5 ERLN ERN2 ESF1 ESPN ESRRG ESYT2 ETS1 ETV5 ETV7 EXO1 EXOC3L4 F3 F5 FAAP100 FABP6 FAIM2 FAM107A FAM110A FAM110C FAM131B FAM13C FAM149A FAM153A FAM161A FAM168B FAM174B FAM181B FAM184A FAM193B FAM20A FAM221A FAM227A FAM234A FAM3B FAM3C FAM3D FAM47E FAM50B FARP1 FARP2 FBLN5 FBP1 FBXL13 FBXL15 FBXL19 FBXL3 FBXO15 FBXO28 FBXO30 FBXO44 FBXW7 FCGBP FCSK FDXR FEM1B FEM1C FER1L5 FER1L6 FERMT2 FGD6 FGF17 FGF5 FGFR1OP2 FHAD1 FHIP2B FHL2 FIBIN FILIP1 FKBP2 FKBP8 FLACC1 FLCN FLRT3 FLYWCH1 FMNL2 FMO3 FMO5 FNDC11 FNIP1 FOLR1 FOLR3 FOSL1 FOXJ1 FOXO6 FRAT1 FRAT2 FREM2 FRMD3 FRMPD2 FRS2 FST FSTL1 FTL FUBP1 FUT2 FUT3 FUT6 FYCO1 FZD5 G0S2 G3BP1 GAA GABPB1 GABRP GAD1 GAK GALNT3 GAS1 GAS2L2 GAS2L3 GATA3 GATA6 GATC GBP2 GBP4 GCLC GCLM GCNA GCNT2 GDF15 GDI2 GDPD2 GEM GFOD1 GGA1 GGA3 GGT5 GGT6 GIT1 GLIPR1 GLIPR2 GLIS3 GLRB GLRX GLS GLS2 GLTPD2 GMFB GMIP GMPPA GMPR GNA13 GNA14 GNAI3 GNB3 GNG12 GNL2 GNPDA2 GOLT1A GOLT1B GPATCH2L GPD1 GPLD1 GPR137 GPR141 GPR143 GPR162 GPR63 GPRC5B GPX2 GRHL2 GRK2 GSDMA GSTA1 GTF3C1 GTSE1 GUCY1A1 GUCY1B1 GXYLT2 GYG2 H2AJ H2BC18 H2BC21 HAAO HAPSTR1 HAS3 HAX1 HCCS HDHD3 HECTD3 HELZ HES1 HES4 HES6 HEXIM2 HEY2 HGD HGSNAT HID1 HINT2 HIVEP2 HJURP HLA-DMA HLA-DPA1 HLA-DPB1 HLA-DRB1 HMCN2 HMGCR HMGCS1 HMGXB4 HNF4G HNMT HNRNPAB HOATZ HOMER1 HOOK2 HOXB2 HOXB3 HOXB4 HRH1 HRK HS3ST2 HSD11B1 HSD17B12 HSH2D HSPA2 HSPB1 HYAL4 HYDIN HYPK ICAM5 ID1 IDI1 IDNK IDO1 IER3IP1 IFFO2 IFI27 IFI44 IFI44L IFI6 IFIT1 IFIT2 IFITM10 IGF1R IGFBP5 IGSF10 IGSF5 IKBKE IL13RA2 IL16 IL17RC IL19 IL1A IL1B IL2RG IL33 IL34 IL6R IL6ST ILDR1 IMP3 ING3 INHA INHBB INKA2 INO80 INPP4B INPP5D INSIG1 INSYN2B INTS1 INTS2 IP6K3 IPO7 IQGAP2 IQUB IRF2 IRF2BPL IRF3 IRF7 IRF9 IRX3 ISCU ISG15 ISOC2 ISYNA1 ITCH ITGA2 ITGA7 ITGAV ITGB1 ITGB6 ITM2A ITPKB ITPRID2 IYD JADE2 JCAD JKAMP JMY JPH3 KANK1 KANSL3 KAT2A KAT7 KATNAL2 KBTBD8 KCNC3 KCND3 KCNE1 KCNE3 KCNH3 KCNJ14 KCNK15 KCNK5 KCNQ1 KCNRG KCP KCTD12 KCTD9 KDELR2 KDR KHDRBS1 KIAA0825 KIF11 KIF13B KIF14 KIF18B KIF19 KIF23 KIF5A KIF6 KIFC2 KIRREL3 KIT KLF12 KLF4 KLF9 KLHDC7A KLHDC7B KLHDC9 KLHL21 KLHL26 KLHL28 KLHL32 KLHL41 KLHL6 KLK10 KLK11 KLK9 KMO KMT5B KMT5C KNDC1 KPNA4 KPRP KRABD3 KRCC1 KRI1 KRR1 KRT14 KRT19 KRT23 KRT3 KRT34 KRT40 KRT75 KRT9 KRTDAP KSR1 L3MBTL3 LAMA3 LAMP2 LANCL1 LANCL2 LAT2 LBH LBR LCE3D LCE3E LCN2 LCOR LCP1 LDLR LDLRAD1 LDLRAP1 LEKR1 LEMD3 LEO1 LEP LGALS9 LHFPL1 LIAT1 LIMA1 LIMCH1 LIMS2 LIN52 LIN7C LIPE LIPG LIPH LLGL2 LMAN1 LMX1B LOXL4 LPCAT2 LPO LRATD1 LRATD2 LRCH4 LRFN3 LRGUK LRIF1 LRIG2 LRIG3 LRRC43 LRRC46 LRRC56 LRRC71 LRRC74B LRRC8C LRRFIP1 LRRN1 LSP1 LTBP1 LTBP3 LTK LTO1 LUZP1 LY6D LY96 LYN LYPD2 LYSMD3 LZTS2 MAFG MAGEF1 MAGIX MAJIN MAK MAK16 MALT1 MAMSTR MAN1C1 MAN2A2 MAOB MAP1A MAP3K12 MAP3K2 MAP3K9 MAP6 MAPK15 MAPK1IP1L MAPK3 MAPK9 MAPKBP1 MAPRE1 MARCHF10 MARCKS MARCKSL1 MAST3 MAT2A MAZ MB MBD5 MBP MCC MCF2L MCIDAS MCL1 MCM10 MCOLN2 MCRIP2 MDH1B MDK MDM2 MEAK7 MED13 MED17 MED24 MEIS1 MEN1 MESP1 MET MEX3A MEX3B MFAP3 MFNG MGAM MGAT2 MGAT3 MIB2 MICAL2 MID1IP1 MIDEAS MIDN MIER3 MIF4GD MINDY2 MINDY4 MINK1 MKI67 MKNK2 MKRN2OS MKX MLF2 MLH3 MLLT1 MLPH MMAA MMACHC MMP12 MMP13 MMP2 MMP24 MMP7 MOB1A MORC3 MORF4L1 MORN3 MOSMO MPV17L MRAP2 MRNIP MRPL34 MRPL57 MRPS26 MSL2 MSMB MSMO1 MT-ATP8 MT-CO3 MT-ND1 MTA2 MTBP MTMR4 MTMR9 MTSS2 MUC1 MUC16 MUC4 MUC5B MX1 MX2 MYADM MYB MYBL1 MYBL2 MYEOV MYL11 MYLK3 MYO15B MYO1B MYO1E MYO5C MYRF MZT1 NAA50 NAGS NAP1L1 NAV3 NBEA NCAPG NCBP2 NCCRP1 NCMAP NCOA5 NCOR2 NDC80 NDFIP1 NDFIP2 NDRG2 NDUFB10 NDUFS8 NDUFV1 NECTIN4 NEDD4L NEDD9 NEIL1 NEIL3 NEK10 NEK5 NEMP1 NET1 NEXN NFATC4 NFE2L2 NFIC NFKBIA NFKBIZ NGF NHERF2 NHLH1 NHLH2 NHLRC4 NHSL3 NICOL1 NINJ1 NIP7 NIPA2 NIPAL1 NIPSNAP3A NKAIN4 NKX2-1 NLRP2 NLRX1 NME5 NMNAT2 NNMT NOCT NOL4L NOS1 NOS1AP NOX1 NOXA1 NOXRED1 NPDC1 NPFFR2 NPM2 NPTN NPTXR NQO1 NR1D2 NR2F1 NR2F6 NR6A1 NRAS NRG1 NRG2 NRG4 NRIP1 NRP1 NSUN5 NT5DC3 NT5E NTM NTN1 NTNG2 NUAK2 NUDT16 NUDT22 NUFIP2 NUP153 NUP210 NUP50 NUP58 NYNRIN OAT OBI1 OCA2 ODAD1 ODAD2 ODAD3 ODAD4 OGFR OMG OSBPL7 OSR1 OSTM1 OXER1 OXLD1 P4HA1 P4HTM PACRG PACSIN3 PADI3 PAK2 PALD1 PALLD PALM PAM PANK3 PAPOLA PAPOLG PAPPA PAQR4 PARM1 PARP10 PATL2 PATZ1 PBK PCDH1 PCDH7 PCDHA12 PCDHA4 PCDHB11 PCDHB13 PCDHB14 PCDHB16 PCDHB2 PCDHB8 PCDHGA4 PCDHGB2 PCF11 PCGF2 PCIF1 PCLAF PCNX4 PCP2 PCSK1N PCSK4 PDCD1LG2 PDE10A PDE2A PDE4C PDE6B PDE7A PDE7B PDE9A PDGFD PDGFRA PDK4 PDLIM5 PDP1 PDZK1IP1 PEDS1 PELI2 PELI3 PER1 PER2 PEX11G PEX14 PF4V1 PFKFB2 PGAP3 PGK1 PGPEP1 PHETA2 PHF23 PHLDA1 PHTF2 PICALM PIDD1 PIERCE1 PIF1 PIGQ PIGR PIK3AP1 PIK3C2B PIK3CA PIM3 PIMREG PIN1 PIP PIP5K1A PIP5K1B PIP5K1C PITPNB PKDCC PKN1 PKN2 PLA2G10 PLAAT2 PLAAT3 PLAAT4 PLAC8 PLBD1 PLCH1 PLEKHA6 PLEKHA7 PLEKHB1 PLEKHF1 PLEKHG4B PLEKHG6 PLEKHG7 PLEKHH1 PLEKHH3 PLEKHO1 PLEKHS1 PLIN4 PLIN5 PLS3 PLSCR4 PLXDC1 PLXNB2 PLXNB3 PMEL PML PNPLA2 PNPO PNRC1 PNRC2 POLH POLL POLR2H POLRMT POU2AF1 POU2AF3 PPARGC1A PPARGC1B PPBP PPDPF PPIF PPIL6 PPM1E PPM1H PPP1CC PPP1R10 PPP1R14A PPP1R15B PPP1R16A PPP1R16B PPP1R26 PPP1R35 PPP1R37 PPP1R3C PPP1R3D PPP1R42 PPP1R9A PPP1R9B PPP2CB PPP2R2B PPP4R2 PPP6R3 PPTC7 PRADC1 PRAF2 PRDM2 PRICKLE2 PRICKLE3 PRICKLE4 PRKCG PRKD2 PRMT6 PRNP PROM2 PRPF40B PRR11 PRR12 PRR14 PRR14L PRR15 PRR15L PRR18 PRR32 PRR7 PRRX2 PRSS22 PRSS27 PRSS36 PRUNE2 PSCA PSEN1 PSMD11 PSMD2 PTBP3 PTCH1 PTCHD4 PTGES2 PTGFR PTGS2 PTHLH PTK2B PTN PTOV1 PTP4A2 PTPN21 PTPN6 PTPRK PTPRN2 PTPRU PWP1 PWWP2B PYGM PZP RAB18 RAB19 RAB20 RAB21 RAB22A RAB24 RAB25 RAB26 RAB31 RAB37 RAB38 RAB3A RAB3B RAB40C RAB6B RACGAP1 RAD21 RAD51C RAI1 RAI14 RAP1B RARA RARRES1 RARRES2 RASA2 RASA3 RASAL1 RASD2 RASGRP1 RASGRP3 RASL11A RASSF2 RASSF4 RASSF6 RASSF8 RBBP6 RBM15 RBM7 RBPJ RC3H2 RCCD1 RDX REC8 RECQL5 REEP1 REEP6 REPIN1 RFFL RFNG RGMB RGS2 RGS3 RHBDF1 RHEBL1 RHOF RHOU RHOV RHPN1 RIBC1 RIBC2 RIC3 RICTOR RIF1 RILPL1 RIMS1 RIN1 RIPK1 RIPK3 RIPOR2 RNASE7 RND1 RND3 RNF139 RNF145 RNF149 RNF167 RNF183 RNF19A RNF208 RNF40 RNMT RNPEP ROCK2 ROGDI ROPN1L RORC RP1 RP1L1 RPP25 RPRD1B RSAD1 RSAD2 RSPH1 RSPH10B2 RSPH14 RSPH4A RSPH9 RTP4 RUMY2 RUNX1 RYBP S100A9 S1PR2 SAA1 SAA2 SAA4 SACK1A SACK1E SACS SALL2 SAMD15 SAMD8 SAR1A SARM1 SAV1 SAXO2 SAXO4 SBK1 SBSN SC5D SCAMP5 SCAND1 SCAP SCD5 SCGB1A1 SCGB2A1 SCGB3A1 SCNN1A SCRIB SDCBP SDE2 SDK1 SDR9C7 SEC14L2 SEC62 SECTM1 SEH1L SEL1L3 SELENBP1 SELENOF SELENOT SELL SELPLG SEMA3C SEMA3E SEMA6D SENP5 SENP6 SEPTIN10 SEPTIN9 SERINC1 SERPINA1 SERPINB11 SERPINB3 SERPINB4 SERPINE2 SERPING1 SESN1 SET SFPQ SFRP2 SGCB SGMS1 SGMS2 SGO1 SGPP1 SGSH SGSM1 SGSM2 SH3BP1 SH3BP4 SH3RF1 SHB SHC2 SHC4 SHCBP1 SHLD2 SHROOM1 SIAH3 SIDT1 SIN3A SIRT1 SIX2 SKA2 SKIC2 SKIL SLA2 SLAIN1 SLAMF9 SLC15A1 SLC15A2 SLC16A11 SLC16A7 SLC19A2 SLC20A2 SLC22A4 SLC23A1 SLC25A18 SLC25A22 SLC25A23 SLC25A24 SLC25A29 SLC25A32 SLC25A44 SLC26A4 SLC26A8 SLC27A2 SLC29A2 SLC2A3 SLC30A2 SLC30A4-AS1 SLC30A5 SLC30A7 SLC34A2 SLC34A3 SLC38A4 SLC40A1 SLC44A1 SLC44A4 SLC49A3 SLC4A11 SLC4A4 SLC51A SLC52A1 SLC5A3 SLC60A1 SLC6A20 SLC71A1 SLC71A2 SLC7A11 SLC7A7 SLC8A1 SLC9A4 SLCO1B3 SLCO4C1 SLFN5 SLIT1 SLPI SLURP1 SMAD6 SMAD7 SMARCA1 SMARCC2 SMARCD3 SMIM22 SMN2 SMOC2 SMPD3 SMPDL3B SMUG1 SMURF1 SMURF2 SMYD4 SNAI2 SNAPC1 SNED1 SNRK SNTB1 SNTN SNX16 SNX21 SNX6 SOCS4 SORCS2 SOWAHB SOX2 SOX21 SOX7 SOX9 SPACA9 SPAG17 SPAG6 SPAG8 SPAG9 SPATA17 SPATA2L SPATA4 SPATA6L SPATA9 SPCS3 SPEF1 SPEF2 SPEN SPIN1 SPIRE2 SPMIP6 SPOCD1 SPOCK1 SPPL2A SPRED1 SPRR2F SPRY2 SPSB1 SPSB2 SPTBN4 SRCIN1 SREBF1 SREK1IP1 SRF SRP9 SRSF3 SSBP4 SSH3 SSR3 ST3GAL1 ST3GAL5 ST6GALNAC1 ST6GALNAC4 ST8SIA1 ST8SIA4 STARD4 STATH STEAP1B STEAP4 STK17A STK26 STK38L STMND1 STOML3 STON2 STRN3 STT3B STUB1 STX11 STX3 STXBP6 SUB1 SUCO SUFU SULF1 SULT1A1 SULT1C2 SURF1 SVOPL SWAP70 SYNCRIP SYNE4 SYNGR3 SYNRG SYT17 SYT5 SYT8 SYTL1 SYTL2 SYTL3 SYTL5 SYVN1 TAB3 TACR1 TAF5L TAGLN3 TANK TBC1D30 TBC1D9B TBX1 TCEA1 TCEAL7 TCEANC2 TCF25 TCF7 TCHH TCIM TCIRG1 TCN1 TEAD3 TEKT2 TEKT4 TENT4A TES TET3 TEX26 TEX9 TF TFAM TFEB TFPI TFRC TGFB3 TGFBR1 TGFBRAP1 TGIF2 TGS1 THAP11 THAP5 THBD THBS1 THEM6 THUMPD1 TIAM2 TICRR TIGD3 TIMM17B TIMP2 TIMP4 TIPARP TJP1 TJP3 TKFC TLCD4 TLE2 TLE4 TLR4 TM7SF2 TM7SF3 TM9SF3 TMA16 TMC4 TMC5 TMCC1 TMCC3 TMCO4 TMED5 TMEM102 TMEM116 TMEM121 TMEM125 TMEM130 TMEM140 TMEM150C TMEM156 TMEM167A TMEM169 TMEM170A TMEM170B TMEM175 TMEM177 TMEM178A TMEM178B TMEM179B TMEM184A TMEM201 TMEM229B TMEM230 TMEM232 TMEM238 TMEM37 TMEM38A TMEM39A TMEM41B TMEM61 TMEM71 TMPRSS2 TMPRSS5 TMT1A TMUB1 TMX1 TMX3 TNFAIP1 TNFAIP2 TNFRSF10C TNFSF13 TNFSF14 TNIP3 TNNC1 TNNT2 TNNT3 TNPO1 TNRC18 TOB2 TOGARAM2 TOP2B TOPORS TOR1AIP1 TP53 TP53I13 TP73 TPM3 TPPP3 TRADD TRAM1 TRANK1 TRAP1 TRIL TRIM22 TRIM46 TRIM47 TRIM55 TRIM65 TRIP6 TRMT2A TRMT9B TRPC6 TRPT1 TRPV3 TSC22D2 TSC22D4 TSEN54 TSNAXIP1 TSPAN10 TSPAN12 TSPAN14 TSPAN19 TSPAN2 TSPOAP1 TTC17 TTC23L TTC3 TTC39A TTC6 TTC9 TTLL1 TTLL9 TTPAL TUBA4B TUBG1 TUFM TUFT1 TWSG1 TXNRD1 TYMP U2AF1L4 UAP1 UBA2 UBALD2 UBC UBE2D3 UBE2H UBE2V2 UBE2W UBE3A UBE3C UBOX5 UBTD2 UBXN10 UCP2 UFD1 UFM1 UGDH UGP2 UGT2B17 UNC13D UNC93B1 USO1 USP1 USP14 USP19 USP31 USP35 USP4 USP51 USP54 UTP23 UTP25 VANGL1 VAV1 VBP1 VCL VCPIP1 VILL VMO1 VNN1 VNN2 VPS4B VPS51 VSIG2 VTCN1 VWA3A VWA3B VWA7 VWCE WAC WASHC4 WBP2NL WDR20 WDR37 WDR38 WDR47 WDR49 WDR82 WDR93 WFDC2 WNK2 WNT3A WNT9A WTAP WWTR1 XAF1 XKRX XPC YBX2 YDJC YES1 YJU2B YPEL1 YPEL2 YPEL3 YTHDF3 YWHAG YWHAZ ZBED8L ZBTB1 ZBTB16 ZBTB34 ZBTB35 ZBTB4 ZBTB43 ZBTB45 ZBTB7B ZBTB7C ZC3H11A ZC3H12A ZC3H12C ZC3H18 ZDHHC11B ZEB2 ZER1 ZFHX2 ZFP3 ZFP36L1 ZFTA ZFTRAF1 ZG16B ZMAT1 ZMIZ2 ZMYND10 ZMYND12 ZMYND15 ZNF12 ZNF140 ZNF146 ZNF189 ZNF2 ZNF205 ZNF222 ZNF229 ZNF233 ZNF264 ZNF276 ZNF280C ZNF281 ZNF319 ZNF384 ZNF385A ZNF385C ZNF425 ZNF444 ZNF467 ZNF468 ZNF474 ZNF48 ZNF516 ZNF529 ZNF546 ZNF556 ZNF560 ZNF566 ZNF587B ZNF597 ZNF605 ZNF608 ZNF628 ZNF644 ZNF687 ZNF69 ZNF692 ZNF721 ZNF768 ZNF775 ZNF783 ZNF792 ZNF800 ZNF836 ZNF84 ZNHIT2 ZRANB2 ZSCAN4 ZSWIM6 ZXDB ZZZ3
Column: 41598_2018_21727_MOESM2_ESM.xlsx-Day_0-Gene_name
Caption: the scaffolds for 4 days 2430 genes were differentially expressed, but after 7 and **1**  Supplementary table 1

Paper: PMC5823945 (part 1 of 2)
